Source: Rummagene, which extracts columns of genes from supplementary tables. Genes are given as human symbols even where the study used another organism, and not in the table's order.

Genes (9): MRPL28, EXOSC1, EXOSC8, CDKN2D, EXOSC10, TPPP3, EXOSC2, EXOSC6, EXOSC9
Column: ijcn-15-101.nxml--Patients
Caption: Summary of DNA sequencing resultsp1p2p3p4p5p6p7p8p9p10p11p12p13p14p15p16p17p18p19p20

Paper: PMC7856435
